Source: Rummagene, which extracts columns of genes from supplementary tables. Genes are given as human symbols even where the study used another organism, and not in the table's order.

Genes (222): PPTC7, CKAP2, DNM1L, TAFA5, AFG3L2, ZNF778, EFNA2, GABRA5, SEPTIN3, LRFN5, CABIN1, ZNF519, HYLS1, ANKRD27, NCAM2, NUMBL, HS3ST4, PDXK, NEDD4L, ZNF134, CACNG4, ZNF549, NOP56, KLHL26, ADGRL1, FKRP, ASMTL, RGS6, VCPKMT, PARP2, GALC, FGF14, ACTR5, GOLGA8H, TGM1, TM9SF2, HLCS, PMEPA1, SHROOM2, ZIK1, C15orf61, BRCC3, RUSF1, CASK, KPNB1, GAS6, ATG13, AP1M1, SEC23B, ELK1, FBXL20, KLHL42, ITPKA, METTL1, BAIAP3, CNMD, ACOT9, CACNG8, GSS, ICAM5, SHD, MTFMT, CACNA1F, GLYR1, MANSC1, JSRP1, ZC3H7A, FBXO34, KCNH3, NUDT4, DRD2, ANO1, FLCN, HERC1, PLD6, LYSMD2, CRB3, VAT1, PHOSPHO1, KISS1R, CBARP, HS3ST2, BICD1, GLCE, HECTD4, PTHLH, ASGR1, VAPA, JMJD6, ARHGDIG, AKAP10, VWA8, NECAB3, PCCA, ARHGEF25, PNPLA5, PPFIA3, LOC102724594, CDIN1, CARMIL2, HYOU1, GGA3, CITED1, LOC122526780, BCAS3, TTLL12, FDX2, RAI1, DDX24, MED16, MAP2K1, RADX, SLC38A8, MIEF1, DLG4, CABLES2, EIF2S3B, GRIN2A, CHODL, SLC9A7, FAM171A2, PITPNB, APP, ISM1, ZNF304, RITA1, RAB40C, RBP5, GLS2, TLE5, TUBG1, GRB2, ZSCAN1, IQSEC2, NIPSNAP1, BCO2, SLC35D4, ZNF441, SKOR1, PVALB, DEGS2, CCDC32, FGF22, RPRML, SYNGR3, GGNBP2, ZNF597, SLC35E4, YJEFN3, ENTPD6, ZNF556, PAFAH1B3, SLC37A1, ZNF544, DMWD, COX11, SIX4, RHEBL1, ARHGEF17, SLC12A6, GABRG3, ZSWIM4, TRPM2, GNAZ, KRABD5, JAG2, TDRD12, SGSM1, RIC8B, MMP24OS, RBBP7, UBE2S, FGF13, REX1BD, RPH3A, PSMD11, FTSJ1, PABPC1L2A, ACLY, NLE1, GNB1L, CAMKK2, LONP1, CHM, TASP1, EGLN2, CATSPERG, TOM1L1, CHAC1, SIRPA, RAB40B, LYSMD4, AKAIN1, G6PD, XKR7, DISP2, AMFR, ZNF711, ABCC1, RBM12, MTUS2, ATP2B3, FAM209B, FBXW8, SCARF2, UBXN6, CBLN1, SBF1, CERK, MBD2, NTRK3, GALNT18, CCNDBP1, ADAT1, PALM3, ACACA, SHANK3, TMEM229B, GNPNAT1, PLK5, MPPE1, TNFSF9
Column: elife-70779-fig8-data2.xlsx-Raw_enrichment_results-Unnamed_937
Caption: of the adjusted p-value of each term. See also Figure 8—source data 1 and **Figure 8—source data 2**  Enrichment results of the genes in the consensus module (colored ‘turquoise’)

Genes (220): FAM168A, SLC16A2, DIAPH2, PDE4A, MCF2, TBC1D8B, SUGT1, PARD6A, ZNF57, BCR, CILP2, ATP6V0A1, OSBP2, MED9, NAP1L3, NXPH3, ZNF628, NAPG, PRKACA, CACNA1I, PABPC1L2B, GGN, TUBA1B, ZGLP1, DLG4, TDRD12, COX11, NPAS1, TP53BP1, MYPOP, PTGES3, MMP24, USP22, MAPK8IP2, PLBD2, TMLHE, NF2, TBC1D22A, RBM11, MCOLN1, UNKL, RMC1, ESCO1, SLX9, SPATA7, DTX1, CSNK2A3, MANSC1, NEURL4, RPH3A, IKBKG, SGSM1, HEMK2, PANX2, ZNF416, BMP4, SLC35F4, EGLN2, CUX2, PALM3, RAB26, PTPRA, ZW10, DCAF4, FGD1, GID8, PDCD7, ARHGAP28, EIF2S3, ACR, SIRAL2, ZWILCH, MAP1LC3A, MRPL42, PACSIN2, PKNOX1, ZNF671, PCCA, SLC7A1, MMP24OS, PRR19, MBTPS1, CFAP61, PORCN, DNM1L, MDGA2, MFSD11, TMC2, TTC12, TMPRSS6, TMOD2, HEATR3, RABGGTA, GATD3, ZNF551, DRG2, POLR2E, SLC17A7, EFNA2, YARS2, TUBG2, NUDT14, ZSCAN22, VPS11, ZNF69, USP31, APBA2, STS, KISS1R, METTL2A, MRPL10, APC2, KPNB1, PNCK, ZNF41, PPP4R4, TUBB4A, ATL1, SHANK2, PHF20, MPPED1, GRK3, PRPF40B, CKAP5, SLC38A6, METTL22, KREMEN1, RYR1, CSNK1G1, SLC35E1, PGAP6, BAHD1, NOMO3, TADA2A, ADAMTS5, CRTC1, NUDT21, REXO1, NALCN, TEKT5, SLC1A6, USP11, DDX25, TBCD, RTL10, RAB12, CLCN4, B9D2, PTHLH, DGKH, NBR1, ZNF772, CACNG1, TMEM59L, SEMA6B, CERS3, WARS1, RAE1, CDK5R1, RSL1D1, RHBDL1, RAB27B, MEIOC, NEUROD2, YBX2, CPNE7, VAT1L, MMD, CCDC91, AP2B1, KDM8, SLC25A41, MED31, RNF34, CHRNA7, BORCS5, TP53TG3D, ABTB3, CEP76, LTK, PPP1R3F, DYRK1A, REPS2, MEIS2, ATP23, ATF7IP2, RAB22A, TM9SF4, AFG3L2, MBOAT7, ARG2, EVPL, CHAMP1, PALM, PIP4P1, TESC, GRB2, GPATCH1, MPND, KIF23, THOP1, GNA11, MAP2K5, KLHL22, MESP1, TEX30, PCDH8, NANP, NDUFAF5, ZSCAN18, FLCN, LPCAT4, CLSTN3, GRP, GABRG3, CHP1, DHRS11, PPP1R16B, IFT38, RPUSD2
Column: elife-70779-fig8-data2.xlsx-Raw_enrichment_results-Unnamed_938
Caption: of the adjusted p-value of each term. See also Figure 8—source data 1 and **Figure 8—source data 2**  Enrichment results of the genes in the consensus module (colored ‘turquoise’)

Genes (220): FAM133A, RNF215, PNPO, FBXL16, TVP23A, ZNF41, TIPE1, EARS2, ZNF814, TDP1, SHANK3, PRDM4, LILRB5, TBC1D22A, TBC1D25, DTX1, APC2, NOVA2, TOP1, NOS2, RPUSD2, HOMER3, VAPB, LEO1, ARMH4, TSC22D3, CYB561, PTPRM, PLCXD1, FBXO21, MRM1, TNFRSF11A, LRRC49, BRAP, COASY, ZNF416, RTF1, HSDL1, MMD, SLC2A14, EFNB2, KRTAP5-7, EVPL, KLF16, CDC50B, INSM1, VPREB3, THAP11, ZNF587B, ADAM11, B9D2, MPP1, GRIK1, U2AF1, PABPC1L2A, MEIS3, SEZ6L, KDM2B, TLE6, GLCE, NEXMIF, SPIRE2, CBARP, NTN4, OGFOD1, EIF4ENIF1, MAGED2, ARVCF, CILP, TMTC1, SPOP, CCDC91, CHRNA4, CNMD, TM2D3, GFOD2, CDYL2, ANKRD29, PRMT1, VPS35, NOP9, ZNF554, MMP24, DNMT3B, CHMP1B, SHROOM2, KLHL26, C2CD2L, FGF14, DUSP14, DRD2, MISP, RAB6A, SPAG4, AKAP8, GSKIP, ST13, HNRNPL, CEP76, TTC5, TMEM186, NOG, YBX2, RPAP1, TOX3, PCDH20, NLGN2, ASIC2, TTLL1, BEGAIN, SEH1L, SULT4A1, CDON, DUSP3, PI4KA, FAIM2, BORCS5, REXO1, ZNF878, UBL3, ST8SIA3, TMEM145, CFAP410, DNAAF2, USP27X, RASL10A, SLC16A7, TEKT5, MCTS2, CSTPP1, LZTS3, ADARB1, RAD51, SCG5, HCCS, MACROD2, PRPH, SPRY3, TVP23B, ZIK1, POLR2E, MAP1A, SSTR3, PKP2, NLRC3, MOV10L1, SPRED1, ACTN1, CRIP2, RMC1, MED9, CLEC4G, DPAGT1, GSPT1, SPRING1, PBX4, NEURL4, PLK5, B4GALNT1, ZFYVE1, PSMD12, BECN1, ZNF584, GSG1L, SYN1, CDKN2D, PIF1, NOP56, PGAP3, LDOC1, ZNF544, PRKACA, SPRED3, DDX54, USP47, SLC25A23, ADGRL1, FDX2, RALBP1, DENND6B, NRIP1, TNFSF9, RASL10B, ENTREP2, QTGAL, CLCN7, CREBL2, RAB22A, C11orf71, NIN, AKAP11, C17orf100, CCDC106, LRP3, PCDH19, SCML2, GALR2, PRIM1, ATP1A3, CDKN3, MESP2, EBP, XK, TK1, RAB40C, CELF5, PCP4, EPB41L1, RAI1, GGT7, LCTL, GJD2, MED26, UBXN6, RWDD2B, GRK3, TBKBP1, ZNF219, CASKIN1, L1CAM
Column: elife-70779-fig8-data2.xlsx-Raw_enrichment_results-Unnamed_939
Caption: of the adjusted p-value of each term. See also Figure 8—source data 1 and **Figure 8—source data 2**  Enrichment results of the genes in the consensus module (colored ‘turquoise’)

Genes (221): AAGAB, DKK3, FXYD7, SLC35G6, NLGN4Y, L3MBTL2, CDKN2D, SOCS7, CAMSAP3, TUBB4A, PMM2, CSNK1G2, SULT4A1, NUP93, MEGF8, ENOX1, MTFMT, CDKN1B, CRTC1, ASPHD2, RNMT, PCSK2, NALF1, RAD51, SBF1, NOS1, CARM1, NPIPA7, RACGAP1, SEH1L, ADORA2A, BRCC3, C2CD2L, TMEM132E, ACE, RITA1, YBX2, ASMTL, ANKRD29, NAPA, SHISA9, PLPPR3, SPATS2, KCNQ2, DDX54, PISD, SUPT16H, SLX4, MPP3, TIAM1, KLHDC2, MSL1, TSLIG3B, LRRC49, ZNF14, CCT8, FLRT3, DLK1, USP51, RHOF, THAP10, CREBL2, PCSK1N, ZNF574, TMEM38A, ACACA, GOLGA8H, RPUSD4, KLHL1, ADAD2, RBM12, GCH1, ORC6, ELFN2, SLC2A3, DGKE, SACK1G, EFTUD2, HINFP, HECTD4, UQCC1, ZNF530, PPIP5K1, CENPN, PARP2, PCBP3, MTCL1, ZSCAN1, FMN1, MAPK6, NLGN2, KIF21A, TPX2, TIMP2, ZW10, TAFA2, NAB2, ERVK3-1, KLF16, ARSG, MAGEC3, VRK1, WSCD2, AP1B1, FBXO27, MAPK8IP3, TAFA5, GALR2, SLC35A2, CNKSR2, TGFBR3L, WIZ, AP2A1, PDCD2L, VAPA, GALNT16, GSS, CADM1, REXO1, DLGAP4, USP25, TLE5, SNAP29, NECAB2, PCDH8, TSPAN7, LENG9, ELK1, EDC4, TTC39C, PTPRT, NYNRIN, SYN1, TEX30, ARHGDIG, TOM1L2, TMTC1, GDI1, CDH7, EFNA2, DDRGK1, RNFT2, RIOX1, SAMM50, KIF23, SLC35E4, GNAO1, EPN1, TMEM62, TEDC1, ZNF556, NSMCE3, PANX2, TIPE1, NAP1L2, SLC25A42, MN1, AGAP2, GDPGP1, MLX, AMDHD1, PPME1, FAM117A, DACT1, KATNAL1, PSMC1, TINCR, UBFD1, RYR1, GNAS, MAP1LC3A, LPIN2, PRDM15, SLC1A6, PLK5, MSL3, CAPRIN2, NUDT10, THAP11, MPPE1, ITPKA, MRPL10, PGBDF, RNF157, PLCXD1, PCDH19, NAPB, HACD3, FZR1, RPS6KA6, TCF25, RHBDL1, ZNF132, DCX, TANGO2, TRPM2, KRTAP5-8, ARMCX3, PPP5C, NEDD4L, PTGES3L, ZBTB25, SBK1, AIRE, ADCYAP1, ADGRL1, PRR15L, GNRH2, NLK, HCCS, GCHFR, CLEC16A, TVP23A, CBARP, ZIK1, CACNA1H, ABHD12B, ZNF563, ACP2, PGP, MEIS2
Column: elife-70779-fig8-data2.xlsx-Raw_enrichment_results-Unnamed_940
Caption: of the adjusted p-value of each term. See also Figure 8—source data 1 and **Figure 8—source data 2**  Enrichment results of the genes in the consensus module (colored ‘turquoise’)

Genes (223): KLHL1, ZPR1, DTX1, TRIM9, MEAK7, OTUD7A, FAHD1, CCDC47, EPS15L1, NEFH, LRRC49, OSBP2, DENND6B, SYNDIG1, NIPA2, BORCS8, AVP, KIF3B, HRK, MARCHF9, RETREG3, ZNF519, KLHL33, MYO16, CDH13, AKAP8, RALBP1, GGT7, CHRM5, RNF112, PRR36, GP6, KCNH3, ASIC1, STXBP6, ZSCAN18, ZNF57, TRPC5, AKAP5, TMX3, RASGRP1, ZNF541, WDHD1, ALG12, ZNF74, KSR2, RUNDC1, TTC39C, CKMT1B, FOXJ2, DEDD2, TIMM50, TINCR, RNF157, RNMT, MIS18A, EPOP, CAPRIN2, NPIPA9, BFSP1, PDCD7, SLC35G6, PRR14L, POLR2A, ZNF630, TSPOAP1, ACBD4, AZU1, HDIP1, THAP10, PNMA8A, NR2E3, ZNF682, SP6, PLBD2, ELK1, ACOT4, EDN3, CHODL, CCNDBP1, TMEM97, ZNF324B, KLF16, AFG3L2, P2RX6, PRPSAP1, MRTFB, MICAL2, AP3D1, COG1, UBQLN2, DNAAF9, SLC38A8, LPIN2, ZNF181, MN1, SART3, LSM12, RBM23, SLC35A2, GNAL, ZNF530, REXO1, ATF5, UBL4A, GRIK1, CAPN12, PIP5K1C, RBM12, DCTN5, NFE2L1, CSTF2, EFNB2, CASK, PCDH20, DHPS, PHF20, TEF, PNPLA3, SENP3, SLC2A13, MBTPS2, PCSK2, TADA2A, ZNF774, MC4R, CHRNA7, RITA1, UPB1, GGNBP2, TNK1, MAP2K1, CNFN, DENND5B, CSNK1G2, PLEKHD1, RLIM, RAB39B, SRPRA, GNA11, FRMPD4, CALM1, DAAM1, ASMT, SUMO3, ARSF, HSD11B1L, CARM1, TRAP1, SHISAL1, ESRP2, HINFP, RMI2, PKNOX1, SLITRK4, SKOR1, CANT1, UBE2I, SLC25A42, BCL2L10, KAT7, AMFR, ARL2BP, AKAIN1, DRG2, WDR24, ZNF134, CDKN1B, MADD, DACH1, RNPS1, MAPK8IP2, RAPGEFL1, BEX5, NDRG3, MC1R, PIM2, LTK, ZNF830, FAM234B, HAPSTR1, GDAP1L1, NXPH4, COL6A1, GCHFR, ABCG4, C11orf71, ZSCAN5B, HSP90AA1, SNAPC2, SIN3B, ZSCAN22, EDC4, GCAT, CLEC16A, CLEC4G, BTBD2, EFNA2, MMP24OS, SERP2, MSL3, BCL7A, SULT1A2, AKAP1, RHOV, ABCD2, KRTAP5-9, CFAP410, CDKL1, PGAP6, UBE2L5, P4HA3, NUDT11, XBP1, DMKN, ZNF711, SLC1A6, ELK3, PPM1H, CABYR, YIPF2, BCL11B, EEF1A2
Column: elife-70779-fig8-data2.xlsx-Raw_enrichment_results-Unnamed_941
Caption: of the adjusted p-value of each term. See also Figure 8—source data 1 and **Figure 8—source data 2**  Enrichment results of the genes in the consensus module (colored ‘turquoise’)

Genes (216): SYNJ1, B3GLCT, KLF16, BMAL1, ZNF584, SNN, PRMT5, DIAPH2, SEH1L, KRABD4, DDX54, ZNF521, RNF26, MEIOB, BORCS8, HTR2C, CCDC177, CELF1, APMAP, G6PD, BTBD2, KIAA0513, PGBD4, HEMK2, GRK3, MTMR4, IRS2, THAP10, RHOV, GRIN2B, RFC5, UBE2Z, IDS, TUBGCP5, VAPA, SLC2A13, EFNB3, ZNF77, FXYD2, STS, ZNF324, LRRK2, SULT1A1, PIP4K2B, ALKBH5, HNRNPL, NDRG3, SPATC1L, LSM14B, PRR15L, USP22, BAIAP3, RNF152, TUBG1, ACOT9, SPRING1, PLA2G15, ERICH6B, ZNF473, DACH1, YIPF2, PHF20, RNF121, MAPK8IP2, ELAVL1, FADS6, KREMEN1, VAT1, RTL6, SAMM50, DEPDC5, PARN, CHRNA7, TTC7B, PRPS2, RPAP1, ZNF526, POLR3F, GH1, VMA12, ABHD8, MATK, ATRN, EPB41L3, LCTL, SAFB, ABCA3, DHRS11, SLX9, KISS1R, ZSWIM9, CDK17, UBE2O, PGM2L1, TUBGCP4, NETO2, AKAP8, PRR36, HACD3, SPTB, CHAC1, ZSCAN22, WIPF2, POLR2A, ITGA3, ZNF519, FBXW9, OTUD5, SCARF2, DUSP14, URB1, PHLDB3, EIF3L, PIM2, ABCG4, SMARCD1, FXYD7, ATL1, PLBD2, DDX28, PIP4P1, GRIN2A, CYP46A1, RAB11FIP3, NUP93, AKAIN1, FBXW8, FAM234B, GSS, NOVA1, ZNF551, PPP1R12C, ARMCX1, CKMT1A, MZT1, CSNK1G2, CYP27B1, CHMP1B, ZNF134, MYO15A, FOXRED1, CELF5, DYRK1B, DSN1, DOK6, JKAMP, TRPM2, TIMM29, PNMA1, RMI2, MMP24, FTSJ1, NECAP1, TGFBR3L, CHP2, ZNF582, CSDC2, R3HDM2, HEXIM1, PKIG, ESCO1, ARSL, ZNF839, UNC45A, ZNF430, FBXO34, MLLT1, PARP6, PRPF40B, EPX, SLC7A4, ARMCX5, DNMT3B, NCAN, G6PC3, PROSER3, NALF1, LZTS3, STMN3, FSIP1, NEXMIF, EIF4ENIF1, PITPNB, SENP3, NECAB2, CX3CL1, AMN1, GNB5, GSPT2, FRMPD4, DENND5B, JSRP1, GNG2, CYGB, SLC35E1, MOV10L1, ADCY9, BFSP1, CABYR, PNMA8B, CBX8, SHANK3, THOC5, B3GNT4, WIZ, APC2, CORO1C, CADM1, ZFY, TUBB3, SPIN3, DPY19L2, LIG3, FBXL16, HSDL1, U2AF1
Column: elife-70779-fig8-data2.xlsx-Raw_enrichment_results-Unnamed_942
Caption: of the adjusted p-value of each term. See also Figure 8—source data 1 and **Figure 8—source data 2**  Enrichment results of the genes in the consensus module (colored ‘turquoise’)

Genes (217): KL, ZPR1, ARMCX2, WDR76, PRPS2, GPRASP1, PCDH19, GDE1, DENND6B, SUCLA2, PORCN, BRSK1, GPX2, YWHAH, BTBD10, PPM1E, H4C16, POLD3, MMP24OS, SEZ6L, TCP10L, FZR1, SENP8, USP2, ARL2BP, NIPSNAP1, OTUD5, CBX4, BICD1, PNMA3, ZNF667, ZFR2, CHD3, SVOP, TESC, ESCO1, MAGED1, TMEM143, NDN, UNKL, SRC, EIF3C, MPPE1, EIF2S3, SOCS7, RPS6KA5, KIRREL2, SENP3, PDK2, SHISAL1, KCNK15, ADISSP, JMJD6, GPR176, ZNF132, NUP50, ARMC7, POLR2C, MBTPS1, SLC16A8, GNAL, ADARB1, DEF8, PLCXD1, TRAPPC2, APAF1, CACNA1H, GLCE, ZNF575, TXNDC16, ZNF521, TP53BP1, GSK3A, HEXIM2, XBP1, FXR2, DDRGK1, WIZ, AAGAB, ALKBH5, KLHL13, ZDHHC15, SEC23B, VPS18, HDAC5, HAPLN4, CORO7, LONP1, PSMC4, ADAMTS10, ZNF219, ESRP2, GNG7, DMKN, TNPO2, RWDD2B, ZBTB45, SARM1, NBR1, SUMO3, TRAF3, PCNT, DDA1, TFE3, SPIN2B, SAMD10, RALBP1, DESI1, LINGO3, FXYD6, LIG4, MEAK7, P2RX6, AP1M1, TSPOAP1, RCCD1, NOMO1, RASL10A, CDH24, SLC35D4, ASMTL, FAIM2, RNF26, PSPN, EPB41L1, EIF2AK4, SMARCA4, ATP23, TIMM29, CNTN1, FAM90A1, MYO5A, SLC8A3, NFE2L1, RAD51D, ZNF584, MAP2K1, PHOSPHO1, ZNF714, CD226, AMN1, MED26, MZT1, TLE6, ARHGEF7, CELF6, SPAG4, KCNC3, SS18L1, GRIN2B, TUBG2, PDXK, ZNF106, TXNDC11, CDC6, SCN4A, SACK1G, DENR, SLC5A3, PGBD4, EML1, CYGB, SHROOM2, CCNF, SPRING1, RITA1, ARIH1, CHP1, TMEM200C, ENTPD6, TNFRSF11A, BTBD2, KCNJ12, ZNF154, NIN, NLGN4X, CSNK1G2, IKBKG, SLC12A6, ZNF551, SLC9A7, RAB40C, SIX4, SNN, POLR3F, SLC35F4, CBARP, KICS2, CALM3, INHBC, GSE1, NECAB3, LRRK2, CSRNP2, KBTBD4, RNFT2, PDE2A, ZNF410, NCAN, ATF7IP2, COCH, SYNGR3, ITFG1, TIRAP, AP3D1, MRM1, SLC7A6, PLK5, FBXO27, DEPDC5, PRKCB, TAF4B, WSB2, LASP1, KLF5, SNAPC2, TMEM191C
Column: elife-70779-fig8-data2.xlsx-Raw_enrichment_results-Unnamed_943
Caption: of the adjusted p-value of each term. See also Figure 8—source data 1 and **Figure 8—source data 2**  Enrichment results of the genes in the consensus module (colored ‘turquoise’)

Genes (218): LRFN1, RHBDL1, LCTL, RBM12, IRS2, ZXDB, SBF1, GTPBP3, LRFN3, SHROOM2, BLCAP, CDK16, PLBD2, MLLT1, CTXN1, TRIM37, PGRMC1, DISP2, PRC1, CHRDL2, ZNF324B, C16orf95, SNURF, ELAVL1, FBXW8, SHBG, PHKB, DACT3, TMEM38A, CNTN1, TLE5, RAB15, CACNG4, ZNF132, POU6F1, FAM161B, ARMH4, UCHL3, DIRAS1, SLC25A41, NTHL1, STS, ZNF493, CLCN7, CCDC120, CACNG3, UBE2L3, FXR2, TRIM69, ZCCHC3, SUPT16H, M6PR, ATRX, ARHGEF17, PRMT7, ABCB9, UBE2I, CDC25B, SAMD14, INHBE, MFSD11, ASPHD2, ADARB1, TMEM184B, CABLES2, GNG7, JMJD6, MMP24, ATRN, LINGO3, PCSK1N, TXNDC11, ARPP19, SLC7A4, GPR68, MYO16, SYNGR4, SLC35D4, ZNF780A, RNFT2, ASMTL, KCTD1, EFNA2, KIRREL3, AP3D1, IL11, PNMA6A, ARL4D, RAB3D, HAP1, NXPH3, NF2, BICD1, RMC1, THY1, MIEF2, COPB1, GIT2, MAB21L1, TAF4B, EBP, HCN4, YWHAB, RTTN, CX3CL1, AMN, SCN4B, CIC, TAFA2, EPS15L1, LRRC57, NRSN2, DNM1L, EIF2AK4, TCEA2, STRN3, YWHAH, RTL6, IL17RA, MED6, NLE1, LPCAT4, MAP1A, PDXDC1, SYNJ1, FXYD6, SLC24A3, ABHD12B, LRRC4B, DLGAP4, SLC12A6, RTF1, ARHGAP28, NEFH, SIRAL2, ZFP28, MED26, JPT1, SMARCA4, XRCC1, PDK3, PROSER3, CDH7, UBE2Z, EPOP, ATCAY, BOLA2, ANKS1B, CCR10, KIF23, TRAPPC2, LDAF1, WDR45, H2AJ, RNF43, HAPLN4, RNF112, SEC23B, FMNL1, XPOT, TBC1D16, MEI1, MAST1, PARP6, HSDL1, MAP1LC3A, RACGAP1, VSTM2L, ZNF559-ZNF177, USP10, PPHLN1, TM6SF2, GATD3, GPRASP2, GNPNAT1, CCT8, CACNB1, ACACA, DOK4, CHAF1B, TEX29, AP1M1, CHAC1, NOS2, ZNF671, REXO1, MPPE1, KCNAB3, TEDC2, DNAJA3, FAM156A, NUDT15, CLEC16A, FBXO21, HRH3, HCCS, ARIH1, ZC3H7A, FAM180B, CDC50B, PIGS, RFPL2, USP2, PLA2G15, PCBP3, EVL, PYGB, HROB, PPP1R3E, DKC1, C15orf61, GLRA2, TIMM8A, VAPA, TAOK3, MFSD12, AFG3L2, KLF5
Column: elife-70779-fig8-data2.xlsx-Raw_enrichment_results-Unnamed_944
Caption: of the adjusted p-value of each term. See also Figure 8—source data 1 and **Figure 8—source data 2**  Enrichment results of the genes in the consensus module (colored ‘turquoise’)

Genes (218): KCNAB3, WBP11, ZBTB45, BBS4, PAFAH1B3, REM2, PIP5K1C, LMO7, AP4S1, SEPTIN6, CACNG1, PHOSPHO1, COQ6, CFAP410, C1QTNF4, ZC3H7A, APC2, ADISSP, CELF6, NAA20, KNSTRN, TTC9, STAC2, GABRB3, SLC25A23, TVP23B, MYZAP, MAP3K10, TM6SF2, TMPRSS9, PPP1R9B, MTMR4, GRB2, DACT1, EEF2, FAM168A, BLTP3B, GJD2, FKRP, GID8, TRIM9, GLRA2, SMPD3, MAPK8IP3, PKD1, IFNAR1, BUB1B, GRIK1, KCNH4, SPRING1, RMC1, MAPK1, FARSA, TMUB2, PIP4K2B, TMEM229B, LINGO3, ZNF208, SLC35E1, PRICKLE1, UQCC1, DUSP3, MEAK7, OPRL1, PPHLN1, TMEM191C, RSL1D1, PNMA6F, NNAT, RAB39B, CRYM, MAP2K5, HPS4, PEG3, NR2E3, PIM2, HAUS2, SPC24, ARMCX1, SORD, BMP4, CD276, ATP2A2, SLC7A6, EPS15L1, DOK6, SLC47A1, RTF1, SMG8, TRIB3, TBC1D25, MAP3K14, ALOX12B, CERK, SCN2B, THY1, CDIN1, DIRAS1, GRIN2D, COL6A1, BMERB1, AFG3L2, DNAL4, FBXO31, HRK, MAP1S, ELAVL1, SLC4A8, CDH2, MAGIX, HLCS, SCN4B, SYT3, ZNF587B, AMER1, PHF20, GART, THOP1, ZKSCAN2, FNDC3A, TAF4B, ZNF711, GNS, SREBF2, FAM117A, PCBP3, RASL10B, GGT7, ASIC1, PPIP5K1, NRSN2, ENDOV, SYN3, SULT1A4, CILP2, AP5S1, ADAMTS10, SYAP1, USP11, GNA11, OCEL1, LBHD2, MTHFD1, PPM1H, MSL3, TSPYL2, KIAA0513, ZNF324, VPS33B, CHMP1B, MAPK8IP2, DNM1L, ATP6AP2, CNTNAP1, AAGAB, GABARAPL1, MTCL1, TMEM38A, CABP7, SOX1, LPCAT4, BAIAP3, NDRG3, NETO1, PSPN, CALCA, TADA2A, BEX5, NUP50, PITPNM2, KCNN4, SYS1, KLF16, FRMPD4, KCTD1, IRS2, UBE2S, ITPKA, DBNDD1, DEGS2, WDR24, YARS2, NPHS1, NEU3, NOS1, GPRASP3, ALDOC, EFNB3, TK1, LONP2, TUBA8, TBC1D24, CIT, NLK, ARSF, WDR45, CEP76, RMI2, DCLK1, GRIK4, TESC, USB1, MARS1, CCDC88C, MGRN1, RFPL2, GINS1, PLPPR2, SYNE4, ZNF562, SELENOV, SLC22A17, ALOXE3, SHROOM2, CIAPIN1, SLC32A1, ARHGEF7, THOC5
Column: elife-70779-fig8-data2.xlsx-Raw_enrichment_results-Unnamed_945
Caption: of the adjusted p-value of each term. See also Figure 8—source data 1 and **Figure 8—source data 2**  Enrichment results of the genes in the consensus module (colored ‘turquoise’)

Genes (216): ATXN7L3, JPH3, PUS7L, GNG7, CRNKL1, COL6A1, YPEL1, INSC, SMARCD1, CDIN1, BECN1, HCCS, RBM12, N4BP1, ZNF304, WARS1, SHANK1, CDKN3, PPM1F, WNK3, GSE1, ALOX12B, BEX1, ZBTB45, GJD2, TNFRSF13C, PLCXD1, RALBP1, WDR76, ADAMTS10, KPNA2, TMEM191B, FIGNL2, PRDM15, XYLT2, ITGA3, PANK2, CDADC1, ALKBH6, CALR, SRC, VSTM2L, PRMT7, ZNF91, PGBDF, ZBTB7A, NETO1, PKP2, INSYN1, PRR19, ZNF41, TBC1D30, NPIPB12, LARGE1, ARMCX5, SEH1L, SNN, HS3ST4, ANKRD29, FBXO21, YARS2, RBBP7, FBXW8, LTK, GSPT1, FAHD1, CRB3, DAAM1, SACK1D, CHD3, DPY19L2, BAHD1, FTCD, EIF5, RSL1D1, MN1, GRIK4, LYPD5, LSM12, ALG12, ATP6V0C, SACK1G, DNAJC28, LOC102724594, CASKIN1, STS, ATP6V0A1, CDH2, CSNK2A1, LASP1, WFDC2, SLC25A23, LRRC55, RAB6A, FRMPD4, ZNF814, SIN3B, C15orf61, TPBGL, TMEM255A, SIRAL2, AP1G2, AFG3L2, PRMT5, URB1, CRHR1, ZNF407, ZCCHC3, ZNF628, NPTXR, KIRREL2, CILP2, ZNF554, RAB3D, TRIP11, CCDC157, MAP3K9, ABCC1, CCDC120, SV2B, HCN4, MMP15, ZNF317, NALF2, FBXL16, KSR2, EPB41L1, AP1S2, ZFP90, ELAVL3, DYRK1B, NAP1L3, MAST3, FBXL20, BICDL1, HES7, CCNP, TXNDC16, EEF1A2, RERG, PRPS2, TEX29, ARMCX2, MED26, NANP, BABAM1, KRABD4, B4GALT6, VMA12, TP53AIP1, PGS1, CEP76, SOHLH2, PDZD9, DOK4, DUOX2, CDC25B, TMPRSS9, SLC35E1, PIN1, F7, PIM2, PBX4, CYTH2, SYN3, ZBTB25, EIF2S3B, LIN52, TMEM62, ANAPC7, YPEL2, KIF5A, KCTD1, ZFP92, TTC39C, GLYR1, ZFY, TJP3, ITPKA, SRP54, CSNK1G2, TBCEL, MPZL3, DIRAS1, ACTR6, SENP8, UNKL, GABRA5, RNFT2, ACTN1, DUSP14, DOC2B, NXPH3, GSS, FAM222B, SBNO1, PLK5, ARHGEF7, PRICKLE1, TRIB3, PPM1E, MEIS2, ALDH1A2, CELF5, MAGIX, NPAS1, AKAP10, USP10, SYP, MYCBP2, SLC5A3, EVPL, NPTX1, ARIH1, CABP7, SUMO3
Column: elife-70779-fig8-data2.xlsx-Raw_enrichment_results-Unnamed_946
Caption: of the adjusted p-value of each term. See also Figure 8—source data 1 and **Figure 8—source data 2**  Enrichment results of the genes in the consensus module (colored ‘turquoise’)

Genes (211): NPTN, GNG13, ZNF749, JKAMP, SCEL, AKAP5, PUS7L, G6PC3, CDH2, MATK, ACVR1B, IFNAR1, RNF157, OBI1, CBLN1, SMPD3, PPP1R3F, USP22, SOCS7, ADRA1D, TTC39C, MAZ, C11orf58, VAPA, SLC37A1, RNMT, XKR7, ZNF235, NRSN2, CDH3, C16orf95, ZNF556, B4GALT6, BAIAP2, WDR45, REXO1, GRIA3, ACOT8, EPN1, CDH24, ST8SIA2, GPR137C, PTGR3, RUNDC3A, GALR1, SLX9, ZNF675, ZC3H7A, BLCAP, KPNA3, CCNA1, SEH1L, TTI1, TOP1, USP51, RPH3AL, PDK2, UQCC1, TRIM37, SLC9A7, KLHDC4, RTN4RL2, EPN3, GCH1, STMN3, GNPTAB, ZSCAN1, CSNK2A1, NOMO3, PRR4, INSM2, POLR3E, VAMP2, PANK2, PPM1F, KIAA0513, LARGE1, ADPRHL1, DISP2, DDX55, LMTK3, PLXDC1, NHS, IL17RA, ZNF554, XBP1, PARP6, GART, DDA1, USP25, GLCE, TMEM117, TUBB4A, CCDC157, PTPRO, SYNDIG1L, MOV10L1, FTSJ1, OCEL1, FZR1, SSTR2, TTC36, GAREM1, BEX5, RAB35, TMEM145, NEUROD2, TRIM69, BTBD2, ZNF57, PDPK1, GPN3, MAP2K5, ALOXE3, DGCR2, SEC14L4, UNC119, DHRS2, CBX6, PIP4K2C, B9D1, RBBP7, SMIM45, ZNF280B, RFC5, ANGPTL6, NAGPA, TRMT61A, CFAP20, KAT7, GALNT16, MLX, PRPS2, IER2, CFAP61, HRK, RGS6, DLG3, DDX3Y, CREB3L3, ZNF653, FLOT2, TIMP2, KLK5, DLGAP4, NOS1, SPRED1, SOX1, CCDC32, ZCCHC3, RASD2, L1CAM, CLCN7, SHF, KLHL35, MED26, BEGAIN, ZNF521, STOML1, BBC3, GSG1L, ARSL, PPME1, WIF1, CACNA1F, HCCS, PIK3R2, RORA, SYAP1, MLST8, KATNB1, DHX40, SC5D, LETMD1, MEIOB, CLIP3, ARL17A, KICS2, PRDM10, KIF21A, TMEM38A, GABRG3, KCNAB3, VPS39, PKP2, TESC, MSL3, SHISA9, SCRT2, PTGES3L, ZNF382, KCNE2, ZNF559-ZNF177, LGMN, MEIS2, PSMC4, ZNF93, DIAPH2, GGNBP2, OTUD5, TAFA5, TBCEL, GPRASP2, RNF215, PBX4, BBS4, OR7D2, TUBGCP4, THOP1, SPATC1L, PLD3
Column: elife-70779-fig8-data2.xlsx-Raw_enrichment_results-Unnamed_947
Caption: of the adjusted p-value of each term. See also Figure 8—source data 1 and **Figure 8—source data 2**  Enrichment results of the genes in the consensus module (colored ‘turquoise’)

Genes (214): NRSN2, SIN3B, RNF24, KNSTRN, GSE1, TNFSF9, SPTB, PRKACA, SORL1, TMEM121B, TMEM25, ZFR2, MAGIX, ZNF106, MAPK8IP3, MAP3K10, TAF4B, CACNA1H, DNAJC28, NHS, LTBP2, ZSCAN18, LYSMD4, ZNF77, NELL2, SAMD10, ITGA3, FAM171A2, MRM1, TLE5, OBI1, HAS3, CBX7, KIF3B, F7, CDR2, KLF16, P4HA3, FAAH2, ZCCHC18, DHRS13, FRMPD4, GAS6, MEIS3, SIM2, UBL4A, ZNF582, FLYWCH1, ZNF559-ZNF177, GTPBP3, NAPG, PRPSAP1, EBP, RAB3A, CHGA, SKOR1, RPRML, PGP, SULT2B1, IL17RA, PRRT2, KSR2, NUDT10, ZMYM3, ZNF556, MANSC1, RALGAPA1, RPUSD2, KREMEN1, RNF112, ZNF554, DLEU7, RUNDC1, CSRNP2, ESCO1, RNF215, ASXL3, HEATR3, PFAS, FBXO31, RBBP7, GLRA2, GAREM1, CABYR, ARHGEF25, CLTCL1, SORD, LRRC57, ZNF682, GPRASP3, TP53BP1, MRTFB, KIF21A, PCDH19, ZGLP1, SEC14L4, TCF20, DCAF4, DLK1, BCR, LIAT1, DSN1, CDKL5, PIN1, TAMALIN, RSL1D1, SPRED1, COG1, PRNP, INSM1, CDK16, SYNGR3, ANKRD24, GALR1, NCR3LG1, PGAP3, SMG8, MSL3, SBK1, KCNJ12, PANX2, ALOX12B, ZNF681, CSNK2A2, CARMIL3, PPP1R9B, CACNA1G, ZSWIM3, ECSIT, MFSD12, PTPRT, GPRASP1, NNAT, SC5D, PIGS, PARPBP, ZNF549, FAM110A, SPTBN4, GNPNAT1, KBTBD6, CTU2, XIAP, BAG5, CA12, CCDC120, WDHD1, ZNF57, TAOK3, CA4, HCN4, RASGRP1, APLP2, UTY, FAM216A, CANT1, FBXW8, PLEKHA5, ZNF567, GDPD5, FBXO21, SLC2A13, KIF23, HCCS, HES7, CD276, RBFA, GRIP1, ZNF569, SLC5A3, FOXRED2, SLC7A8, PVALEF, YPEL4, ALG1, GNAZ, APMAP, HDAC5, ZNF285, USB1, MEGF8, CHODL, TMEM38A, ENTREP2, PLEKHD1, WDR4, XPOT, STAC2, RTN1, B4GALT6, CSNK2A1, CELF6, SRXN1, SPAG4, CDH3, ADARB1, NDRG3, ADPRHL1, EPOP, USP27X, DNAJC5, ISLR2, AP3D1, ZNF441, SLC32A1, SIRT4, NDFIP2, RETREG3, SLC35E4, ABCD2, RNMT, SLC30A4, RASD2, HAS1
Column: elife-70779-fig8-data2.xlsx-Raw_enrichment_results-Unnamed_948
Caption: of the adjusted p-value of each term. See also Figure 8—source data 1 and **Figure 8—source data 2**  Enrichment results of the genes in the consensus module (colored ‘turquoise’)

Genes (208): FRMPD4, LRRC57, ZNF512B, GART, NPTN, NMRK2, TSLIG3B, SCARB1, SEZ6, MIEF1, PPP1R3E, RASL10A, RSPO4, OSBP2, FDX2, C20orf203, KPTN, RBM12, MMP15, ARHGDIA, ACACA, NUDT10, ZNF829, ADAMTS8, ALDOC, ESCO1, KBTBD7, ARCN1, CYGB, RFC5, ABCA3, NOL4, ZNF626, ZNF649, PPTC7, CSTF2, SLC2A13, DCUN1D2, AREL1, ZFP28, NPIPA9, FOXRED2, TRIB3, AKAP10, ANKRD29, ZNF521, KREMEN2, CYP1A1, KCTD17, CA10, TUBG1, ADGRL1, HERC1, TESC, SLITRK1, SLC23A2, MOAP1, GATC, RAD51, VSTM2L, NOS1, CTSA, TM2D3, MSL3, ZNF570, ZNF544, KCNJ11, FAHD1, PARN, NR4A1, PYGB, SRSF6, LRRC49, RAB37, VAT1, ZNF416, SULT1A2, TLK2, PIM2, LRRK2, SIN3B, REPS2, GDPD1, OPRL1, NDFIP2, PDK2, GNA11, MPPED1, AP1S2, BCR, RAI2, SLC38A1, SYP, SORL1, CACNA1G, PKNOX1, CHTF8, MAP6, ENTPD6, SIX4, MCOLN1, ZNF77, PWWP3B, FBXO34, PPP1R13B, GINS3, GSPT1, SEZ6L2, FBXL20, CMAS, DBP, PKD1, POU6F1, NDEL1, LINGO3, TPSB2, PSMD3, RBFOX1, BAHD1, KCTD1, NLGN4Y, PEX26, ZNF575, RANGRF, PFAS, HAUS2, RTL5, PIP4K2B, CHAF1B, INSYN1, SEC14L4, SEC23A, VPS53, DSN1, ZNF57, CSNK1G2, SACK1D, HSP90AA1, MEIOC, TTC9B, PRNP, UBASH3B, HES7, GLCE, SCRT2, TANGO6, RS1, DRICH1, PIN1, CDT1, CPNE6, NOS2, NSMCE3, TOMM40, OCEL1, MAP1A, RAB15, DENND6B, BEX1, MPPE1, RNASEH2B, KPNB1, SHD, NUDT11, YEATS4, ZNF556, KCNG2, PCBP3, DYRK1A, CHAMP1, PGM2L1, CNFN, CLP1, ZFYVE1, G6PD, SEC14L6, APP, CCDC177, ZNF726, HROB, HS3ST2, FSIP1, JPH3, ZXDB, CTXN2, TMEM121B, EGLN2, C2CD4C, USP11, BORCS5, GCH1, TOX3, GNS, SSBP4, FBXO31, NNAT, UNC13A, CBX8, ZNF69, SUDS3, ICAM5, SEPTIN5, SMARCA1, PIP5K1C, TLE5, ARIH1, DUOX2, NT5DC3
Column: elife-70779-fig8-data2.xlsx-Raw_enrichment_results-Unnamed_949
Caption: of the adjusted p-value of each term. See also Figure 8—source data 1 and **Figure 8—source data 2**  Enrichment results of the genes in the consensus module (colored ‘turquoise’)

Genes (213): USP27X, ZDHHC5, TOP1, MAPRE2, KSR2, ZNF615, TMPRSS6, FBXO34, RPGRIP1L, TDRD9, KCTD13, UBR7, LMAN1L, B9D2, CCNF, CBX4, ZNF66, RMC1, EEF2, TUBA8, RPUSD2, SYAP1, MYH10, VSTM2L, CSNK1G1, SLITRK1, USP31, CRTAM, GNA11, NPIPA2, OTUD5, CELF5, PPIP5K1, ASB16, REPS2, ERVK3-1, DNMT3B, ZNF77, OCEL1, SMIM17, FAM110A, CEP76, GINS1, AMIGO2, L3MBTL1, MAFG, GEMIN4, CUX2, PDXK, TMEM74B, TCEA2, SLC8A3, SRRM4, PPP1R3F, CREBL2, ST8SIA1, RANGRF, NDEL1, CLPTM1, CITED1, SBF1, SLC38A6, PRPS2, SIM2, ZNF41, DLGAP4, TCEAL1, CHRNA7, ZNF778, BRI3BP, TMEM191B, CCNDBP1, CDS2, KCTD1, LRRN4, B4GALNT1, SLC22A17, SAMD14, COL6A1, GPHN, JMJD6, SLC35D4, ARHGEF9, ABCC8, CLTC, RAB9B, THAP10, NOMO1, SLC5A3, POLRMT, VSTM2B, DACT1, NHS, TOM1L1, CDH2, PHLDB3, SIRPA, ARVCF, TTC39C, METTL22, ELFN2, TBKBP1, IGSF5, PKMYT1, TJP3, NBR1, TRAF3, ELL, SHFL, ESRRB, AP1B1, BBS4, GNG7, DDX6, ZNF585A, HSP90B1, CA11, ZNF541, GAS6, CES5A, PAK3, INTS6, GIT1, MEIOB, IKBKG, ZSCAN22, KDM5D, MTRF1, NUDT11, BEX5, GCHFR, SLITRK5, TTI1, CCNP, CNTN1, CA10, TLE6, ZNF57, FBXO21, ZNF335, MAP1S, MAP7D2, OPCML, NEUROD2, HAUS2, TRAPPC6B, JPH3, UBASH3B, KCTD2, DUT, SIPA1L3, FLOT2, UBE2I, EIF4ENIF1, LRRK2, XRCC1, CAMSAP3, NDRG4, RAB26, ZNF430, TADA2A, UTP4, RASGRP1, CSNK2A1, PGAP6, KLHDC4, MYRFL, STOML1, CABP1, HAS3, CD276, AFG2B, CYB561, EIF3C, SLC4A8, TMEM97, ZIK1, RIOX1, VAMP2, TTC5, BTBD2, SLC66A2, LASP1, TAOK3, TUBG2, POLD3, SCML2, VPREB3, FSD1, USP22, ADAMTS5, KIF23, SHISA9, GINS3, MSL1, SLC35E4, MAGED1, GMPR2, ADAM11, KRT86, OCRL, PNPLA5, ABHD8, DGAT2, LOC102724200, PYGB, GPR176, ZNF878, CACNA1I, AKAP8, TBC1D30, PDE4A, CABIN1
Column: elife-70779-fig8-data2.xlsx-Raw_enrichment_results-Unnamed_950
Caption: of the adjusted p-value of each term. See also Figure 8—source data 1 and **Figure 8—source data 2**  Enrichment results of the genes in the consensus module (colored ‘turquoise’)

Genes (219): PPP2R1A, GCHFR, GPR176, EFTUD2, TMEM106C, PWWP3B, PDXDC1, SLC6A4, CHRDL2, DDA1, JHY, CRTAM, INO80C, CDC50B, AMN, SCRT2, SEZ6, ZNF714, ZNF563, MRTFB, RAI2, ACVR1B, PCNT, PGAP3, ARMC7, ZNF575, ZNF77, EIF2S1, SUDS3, MTFMT, BMP2, KSR2, CHTF8, FGF22, HLF, FUT1, ATP1A3, RANGRF, BTBD18, CLDN6, DZIP1, THUMPD1, MFSD11, CIT, TOP1, NANP, CHAMP1, LRRC49, KCNN1, BAIAP3, MAPK8IP2, AACS, ZBTB7A, TMSB15A, NHS, ARL4D, DCTN5, WIF1, NOS2, BRAP, DPF1, DOC2A, TRPC5, AP1G2, CHAF1B, EIF4ENIF1, ULK3, COPS2, ANGPTL6, NDEL1, VPS18, RSPO4, EPS15L1, CHGB, ELK1, TOX2, ZSCAN22, STK35, SYNGR3, FZR1, CELF5, CPNE7, LOC102724200, KCNMB4, TIAM1, RAB11FIP3, IRGQ, RTN4R, CTU2, RABGGTA, WNT11, MAGED4B, NUDT10, VPS26B, HCN4, PPP1R9B, SLC30A4, RFC5, NECAB3, GNA11, UNC119B, ABHD8, DUSP14, EIF2AK4, CLEC4G, PNMA1, GINS1, EIF1AX, TEDC2, ABAT, KLHDC4, NKPD1, SLITRK5, ZNF430, SCG5, NEFH, PEG3, GLT8D2, PTRH2, PARP2, UTP14A, UPK2, FSIP1, RMC1, INSL3, SHISAL1, RBFA, VWA8, SYP, SLC16A8, TSC22D3, KCNC1, SORD, SLC2A11, PLXDC1, NOMO1, SEMA6B, TMUB2, PPHLN1, TBC1D16, ADSL, AMER1, SNPH, SLC35F4, DKC1, DAAM1, CDH8, TTI1, SLC12A5, TRAPPC2, UNC79, PISD, LOC102724594, NOTUM, GATD3, CDKL5, CDKN2D, AGAP2, PTPRT, BOLA2, CASKIN1, GLOD4, CRTC1, CDKN1B, TMEM62, VMA12, GAS7, ISLR2, RAPGEFL1, DGCR6, DIRAS1, ATP7B, TMEM143, GNAO1, GSPT2, TAF4B, PABPC1L2B, MYH10, TFF3, FTO, CCR10, PRR36, ZNF584, C19orf12, TLE5, NR2E3, PPP1R16B, IRF2BPL, NDRG3, ZNF875, TLE6, ADAM21, AP3D1, AP1S2, OSBP2, RBBP7, ASPG, B4GALT6, ZSCAN29, ANKRD29, ADORA2A, HLCS, TTC5, HIPK4, ACE, KRT81, INSYN1, NIP7, FBXO33, SP6, ATCAY, RNMT, CNTN1, DHPS, C2CD5, ZNF154, CDH2, ELFN2, USP27X
Column: elife-70779-fig8-data2.xlsx-Raw_enrichment_results-Unnamed_951
Caption: of the adjusted p-value of each term. See also Figure 8—source data 1 and **Figure 8—source data 2**  Enrichment results of the genes in the consensus module (colored ‘turquoise’)

Paper: PMC9005191 (part 88 of 167)
